Paper: PMC9525645
Source: Rummagene, which extracts columns of genes from supplementary tables. Genes are given as human symbols even where the study used another organism, and not in the table's order.

Column: 41467_2022_33375_MOESM7_ESM.xlsx-Marker_Genes-Supplementary_Data_4_Gene_list_used_for_cell_annotations
Caption: of all cell populations18,21,73. The detailed gene list can be found in Supplementary Data **4**  Supplementary Dataset 4
Genes (10): TFRC GATA1 SMIM1 HBG1 HBD GYPA HBA2 CA1 HBB HBA1

Column: 41467_2022_33375_MOESM7_ESM.xlsx-Marker_Genes-Unnamed_1
Caption: of all cell populations18,21,73. The detailed gene list can be found in Supplementary Data **4**  Supplementary Dataset 4
Genes (13): EMCN RAMP3 PLVAP ACKR1 TM4SF1 FKBP1A EMP1 RAMP2 EGFL7 RNASE1 AQP1 ECSCR VWF

Column: 41467_2022_33375_MOESM7_ESM.xlsx-Marker_Genes-Unnamed_2
Caption: of all cell populations18,21,73. The detailed gene list can be found in Supplementary Data **4**  Supplementary Dataset 4
Genes (6): MT1A MT1M FRZB ACTA2 RGS5 MYH11

Column: 41467_2022_33375_MOESM7_ESM.xlsx-Marker_Genes-Unnamed_3
Caption: of all cell populations18,21,73. The detailed gene list can be found in Supplementary Data **4**  Supplementary Dataset 4
Genes (8): IGF1 DCN APOD CXCL12 COL1A2 FBLN1 PTN LUM

Column: 41467_2022_33375_MOESM7_ESM.xlsx-Marker_Genes-Unnamed_4
Caption: of all cell populations18,21,73. The detailed gene list can be found in Supplementary Data **4**  Supplementary Dataset 4
Genes (12): PPP1R14B CXCR3 IRF7 RAB11FIP1 TSPAN13 PTCRA PDC RUBCN IRF4 LILRA4 SOX4 IL3RA

Column: 41467_2022_33375_MOESM7_ESM.xlsx-Marker_Genes-Unnamed_5
Caption: of all cell populations18,21,73. The detailed gene list can be found in Supplementary Data **4**  Supplementary Dataset 4
Genes (7): CD79B CD79A VPREB3 IGLL5 BANK1 MS4A1 BTG1

Column: 41467_2022_33375_MOESM7_ESM.xlsx-Marker_Genes-Unnamed_6
Caption: of all cell populations18,21,73. The detailed gene list can be found in Supplementary Data **4**  Supplementary Dataset 4
Genes (10): SEC11C XBP1 DNAJB9 TMEM258 SSR3 MANF SPCS2 MYDGF SDF2L1 PRDX4

Column: 41467_2022_33375_MOESM7_ESM.xlsx-Marker_Genes-Unnamed_7
Caption: of all cell populations18,21,73. The detailed gene list can be found in Supplementary Data **4**  Supplementary Dataset 4
Genes (6): C1QA MS4A4A C1QB C1QC CSF1R GPR34

Column: 41467_2022_33375_MOESM7_ESM.xlsx-Marker_Genes-Unnamed_8
Caption: of all cell populations18,21,73. The detailed gene list can be found in Supplementary Data **4**  Supplementary Dataset 4
Genes (10): LYZ S100A8 TSPO CSTA VCAN FCN1 TKT S100A9 THBS1 EREG

Column: 41467_2022_33375_MOESM7_ESM.xlsx-Marker_Genes-Unnamed_9
Caption: of all cell populations18,21,73. The detailed gene list can be found in Supplementary Data **4**  Supplementary Dataset 4
Genes (6): CLEC10A COXFA4L3 PKIB CD1C INSIG1 PPA1

Column: 41467_2022_33375_MOESM7_ESM.xlsx-Marker_Genes-Unnamed_10
Caption: of all cell populations18,21,73. The detailed gene list can be found in Supplementary Data **4**  Supplementary Dataset 4
Genes (6): FGFBP2 KLRD1 PRF1 KLRB1 GNLY NKG7

Column: 41467_2022_33375_MOESM7_ESM.xlsx-Marker_Genes-Unnamed_11
Caption: of all cell populations18,21,73. The detailed gene list can be found in Supplementary Data **4**  Supplementary Dataset 4
Genes (5): GZMH PTPRC GZMA CD8A CD8B

Column: 41467_2022_33375_MOESM7_ESM.xlsx-Marker_Genes-Unnamed_12
Caption: of all cell populations18,21,73. The detailed gene list can be found in Supplementary Data **4**  Supplementary Dataset 4
Genes (5): CCR7 SELL CD4 CD3D CD3E

Column: 41467_2022_33375_MOESM7_ESM.xlsx-Marker_Genes-Unnamed_13
Caption: of all cell populations18,21,73. The detailed gene list can be found in Supplementary Data **4**  Supplementary Dataset 4
Genes (9): IL2 IL17F RORC CD4 CCL20 TNF RORA CCR6 IL17A

Column: 41467_2022_33375_MOESM7_ESM.xlsx-Marker_Genes-Unnamed_14
Caption: of all cell populations18,21,73. The detailed gene list can be found in Supplementary Data **4**  Supplementary Dataset 4
Genes (7): RTKN2 TNFRSF4 TIGIT SOD1 TNFRSF18 FOXP3 CTLA4

Column: 41467_2022_33375_MOESM7_ESM.xlsx-Marker_Genes-Unnamed_15
Caption: of all cell populations18,21,73. The detailed gene list can be found in Supplementary Data **4**  Supplementary Dataset 4
Genes (6): KRT18 KRT8 NNMT PDK4 CA9 VEGFA

Column: 41467_2022_33375_MOESM7_ESM.xlsx-Marker_Genes-Unnamed_16
Caption: of all cell populations18,21,73. The detailed gene list can be found in Supplementary Data **4**  Supplementary Dataset 4
Genes (7): SSBP2 PRSS57 STMN1 SOX4 CD34 IGLL1 SPINK2

Column: 41467_2022_33375_MOESM7_ESM.xlsx-Marker_Genes-Unnamed_17
Caption: of all cell populations18,21,73. The detailed gene list can be found in Supplementary Data **4**  Supplementary Dataset 4
Genes (10): PRF1 CD44 XCL2 KLRC1 COTL1 FCGR3A XCL1 EOMES TBX21 FGFBP2

Column: 41467_2022_33375_MOESM10_ESM.xlsx-Sheet1-Unnamed_2
Caption: Ligand-receptor interactions were inferred using a similar approach as previously described**7**  Supplementary Dataset 7
Genes (84): LGALS9 IL15 SEMA7A IL1B THY1 TNFSF10 SPP1 LAMC1 NGF CD86 COL6A1 PDGFD CSPG4 PODXL IL10 COL6A2 CCL5 BTLA CD70 FGF2 IL23A COL3A1 ENTPD1 SPN LTB PDGFB TNFSF13B COL12A1 THBS1 HLA-F CD72 TYROBP VWF PGF COL4A2 COL5A1 DLL4 IGFBP4 COL6A3 JAG1 CXCL10 TGFB1 JAM3 COL18A1 CCN2 CXCL9 EBI3 HBEGF OSM COL15A1 COL1A2 CXCL12 CD200 ICAM3 DLL1 IGF1 XCL1 CD52 CD58 COL4A1 TNFSF12 CCL20 COL1A1 FN1 COL8A1 LCK CXCL2 IL18 VEGFC HLA-E SEMA3F COL14A1 SEMA4A TNF CXCL13 FBN1 JAG2 PDGFA COL5A2 IL1RN EREG VCAM1 IFNG VEGFA

Column: 41467_2022_33375_MOESM10_ESM.xlsx-Sheet1-Unnamed_3
Caption: Ligand-receptor interactions were inferred using a similar approach as previously described**7**  Supplementary Dataset 7
Genes (88): KLRD1 LIFR TGFBR1 ITGAV TNFRSF10B FLT1 IL6ST EGFR TNFRSF1B ITGB5 TNFRSF25 CD2 CD9 CD109 PLXND1 NOTCH2 CD47 SIRPG TNFRSF17 IL1R2 NRP1 ITGB7 ITGB4 SEMA4D CXCR4 ENG CAV1 SDC4 IL10RA NOTCH3 ADRB2 ITGB1 IFNGR1 ITGAL LTBR ITGA6 CD27 S1PR1 TNFRSF14 XCR1 PLXNC1 LRP6 SDC2 TNFRSF1A HAVCR2 CD8B ADORA3 TNFRSF10D ITGB2 ITGA8 KLRC1 BEX3 CD247 ITGA5 TGFBR2 IFNGR2 INSR ITGA10 KLRC2 CD79A NOTCH4 SDC3 FGFR1 ACVRL1 SIRPA NOTCH1 NRP2 CD46 ITGA1 PDGFRB CCR6 CXCR3 CD44 KDR IL2RA ACKR3 IL18RAP CD28 ICAM1 LRP1 SELL LILRB1 SIGLEC10 ITGA4 CD8A IL12RB1 CD200R1 TGFBR3

Column: 41467_2022_33375_MOESM8_ESM.xlsx-M1_M2_markers-Supplementary_Data_5_Key_marker_genes_used_for_functional_signatures
Caption: we detected two subpopulations: NK-1 and NK-2 (Fig. 2d), which were further annotated as CD**5**  Supplementary Dataset 5
Genes (46): EGF TGFB1 CCL17 IRF4 CCL20 TNFSF12 IL6 CCL13 IRF5 CD40 CD200R1 IL4R CCL5 CD163 TGFB2 CCL24 LYVE1 CTSB IL1A VEGFD IDO1 CXCL9 VEGFB MARCO CXCL10 CCL22 CLEC7A CCR7 CCL18 FASLG IL10 TNFSF8 VEGFC KYNU TGFB3 MMP19 IRF1 MMP9 FN1 CXCL11 CTSD IL1B CCL4 MMP14 CSF1R VEGFA

Column: 41467_2022_33375_MOESM8_ESM.xlsx-T_cell_Exhaustion-Exhaustion
Caption: we detected two subpopulations: NK-1 and NK-2 (Fig. 2d), which were further annotated as CD**5**  Supplementary Dataset 5
Genes (28): FOXP1 ENTPD1 BATF NR4A3 CD38 BTLA PARK7 PDCD1 PHLDA1 CREM CD244 NR4A2 TOX EOMES MYO1E VHL HAVCR2 TBX21 TIGIT SNAP47 MYO7A WARS1 PRDM1 LAG3 NR4A1 CXCL13 LAYN CTLA4

Column: 41467_2022_33375_MOESM8_ESM.xlsx-EMT-EMT_signatures
Caption: we detected two subpopulations: NK-1 and NK-2 (Fig. 2d), which were further annotated as CD**5**  Supplementary Dataset 5
Genes (54): S100A4 CDH11 SERPINH1 BMP1 PDGFRB ERG COL6A2 FN1 TNC TAGLN ENOPH1 FAP ACTG2 COL5A2 POSTN ITGAM MYH11 TNFAIP6 THY1 PCOLCE IGFBP4 TGFBR1 ANXA5 SDC1 CAMK2N1 MCM7 SPOCK1 MMP1 GREM1 CD44 INHBA ACTA2 MYL9 COPZ2 ECM1 HTRA1 PRRX1 BGN COL3A1 LEF1 SPARC SNAI2 CDH2 EMP3 FSTL1 MKI67 MMP2 COL1A1 VIM TWIST1 COL1A2 DCN HIF1A FBN1

Column: 41467_2022_33375_MOESM8_ESM.xlsx-Angiogenesis-Aniogenesis_signature
Caption: we detected two subpopulations: NK-1 and NK-2 (Fig. 2d), which were further annotated as CD**5**  Supplementary Dataset 5
Genes (73): CD34 ESM1 ANGPT2 EFNB2 JMJD6 SRF SOX18 GREM1 CRIPTO PIK3R1 ITGA5 GPLD1 VEGFD FLT4 FGFR1 BMPER PGF PTK2B RNF213 OTULIN LOXL2 NRARP EDN1 JAG2 JAG1 EPHB4 PDGFRB STC1 CDC42 ROBO1 FGF2 NOTCH1 PARVA PTGS2 FLT1 EGR3 FOXC2 VEGFA KDR ITGB1 MMP14 SPP1 ACVRL1 VAV2 RAMP2 TNFAIP6 NRP1 ID1 ANGPT1 SEMA5A NR4A1 TEK SRPX2 TAL1 FN1 FGF18 VCAN PTK2 E2F7 TYMP CCND2 SHC1 HEY1 E2F8 CIB1 PIK3CA ITGAV ADGRA2 VEGFC CCBE1 PDGFA RSPO3 MAPK14

Column: 41467_2022_33375_MOESM8_ESM.xlsx-Regulatory_T_cell_acitivity_sco-Regulatory_T_cell_acitivity_score_gene_signature
Caption: we detected two subpopulations: NK-1 and NK-2 (Fig. 2d), which were further annotated as CD**5**  Supplementary Dataset 5
Genes (18): ENTPD1 TNFRSF18 TIGIT IL10 TNFRSF4 CTLA4 LAYN BTLA ICOS FOXP3 NT5E TNFRSF9 CD70 TGFB1 IKZF2 IL2RA LAG3 LGALS1
